Paper: PMC10236700
Source: Rummagene, which extracts columns of genes from supplementary tables. Genes are given as human symbols even where the study used another organism, and not in the table's order.

Column: CAS-114-2445-s001.docx-1-Supplementary_table_2_The_primers_for_genes
Caption: were used at a dilution of 1:1000. Antibodies and reagents are detailed in Table **S1**  Appendix S1  Click here for additional data file
Genes (11): AARS1 YARS1 AURKA LDHA HK2 ENO2 SYP AR TRIM36 WARS1 ALDH1A1
